Paper: PMC9825048
Source: Rummagene, which extracts columns of genes from supplementary tables. Genes are given as human symbols even where the study used another organism, and not in the table's order.

Column: 13048_2022_Article_1076.nxml--Gene
Caption: Spearman’s correlation test was performed using the proportions of B7-H**4**  The results of Spearman's correlation test between B7-H4 and all biomarkersp-valueCD24CD44PROM1ALDH1CDH1CDH2VIM
Genes (8): CD24, CD44, CDH1, CDH2, GAPDH, PROM1, VIM, VTCN1

Column: 13048_2022_Article_1076.nxml--Unnamed_3
Caption: Spearman’s correlation test was performed using the proportions of B7-H**4**  The results of Spearman's correlation test between B7-H4 and all biomarkersp-valueCD24CD44PROM1ALDH1CDH1CDH2VIM
Genes (7): ALDH1A1, CD24, CD44, CDH1, CDH2, PROM1, VIM
